Paper: PMC7505150
Gene lists read by software from the paper's tables and supplementary files (Rummagene). Names were converted to human gene symbols, whatever the organism studied; row order is not kept.

Column: atv-40-2408-s002.xlsx-H_Secondary_downregulated-Table_S1H_Genes_downregulated_in_MLECs_from_miR-217KI_apoE-_-_KI_mice_and_whose_expression_is_regulated_through_a_miR-217_direct_target_gene
Genes (25): FOXO4, PPARGC1A, RUNX2, ACVR2A, MAPK1, IL6ST, ACTG1, ROCK1, PAX3, CHST11, FN1, HNRNPA2B1, ETV6, SUZ12, ADCYAP1, KRAS, SIRT1, AZIN1, PURB, DKK1, RIMS2, RBM39, PTEN, NR4A2, CAMK2A

Column: atv-40-2408-s002.xlsx-H_Secondary_downregulated-Unnamed_2
Genes (85): KRT8, NPTX2, SEMA3G, SOD3, COL6A3, ST8SIA2, SOX9, GJA5, KRT18, ADGRG1, MSLN, NTS, FGF7, COL7A1, IGFBP3, FLT1, SFN, ELN, CLU, GATA4, PTX3, MCAM, FOS, BMP2, MMP9, WNT11, PSCA, IL33R, GPR4, PSMB9, IGFBP5, COL1A1, NOS3, SPRR1A, KCNN4, DLL4, ENPEP, SPARCL1, BGN, COL1A2, GJB3, TNFRSF11B, FOXA1, KRT19, SEMA3C, SELE, CAMK2A, DDR1, LAMA2, TBX3, NUPR1, S1PR3, MMP15, VEGFA, ITGA4, PCSK5, PAPPA, FIBIN, ACTA2, LTBP2, S100A14, MFAP5, TAGLN, EPHB2, LIF, KRT7, LPAR1, DIO2, PSMB8, COL5A1, GGT1, P2RY14, CEMIP, MGP, AREG, BCL3, S100A4, COL3A1, IGF1, PDGFRB, HTRA1, ENPP2, JAM2, TNFRSF9, LAMA5

Column: atv-40-2408-s002.xlsx-I_eNOS_signaling_secondary_dow-Unnamed_2
Genes (14): SFN, NOS3, S1PR3, LPAR1, VEGFA, COL1A1, COL3A1, FLT1, PDGFRB, ACTA2, FOS, P2RY14, COL1A2, COL5A1
